Source: Rummagene, which extracts columns of genes from supplementary tables. Genes are given as human symbols even where the study used another organism, and not in the table's order.

Genes (155): GNA11, GGCX, FLCN, DRC2, NDUFV2, GSTT1, NETO1, CHRNB3, PDCL, SYT1, LONP2, DYNC2H1, SBF2, MICALL2, GSC2, TFDP1, CAPN2, SUFU, EPB41L4B, DNAH5, ZDHHC11, MED4, ABLIM3, SLIT2, C4orf33, BPTF, IGFBP3, NEURL3, CTNNA3, MED13, BRICD5, CHMP4A, MLIP, ZC3H6, THSD7A, ECI1, ATAD2, SLC7A5, EVC2, CLCN4, DROSHA, TNS3, SLC14A2, MANBA, KCP, ATP2A3, AK2, CEP162, TNPO3, COPA, TRAF7, GPATCH2, PLIN3, METTL25, GPR12, RAD21L1, ABCB11, PGP, RIMBP2, USP49, SLC25A1, GLDC, EFCAB5, SLC22A12, NR3C1, TEKT1, CCDC178, RBM20, SREK1, PATJ, NPR1, SH3BP4, SYTL3, SLC27A2, TOMM20, MUL1, ASB16, PEF1, ANTXR2, TRANK1, ATRNL1, STS, FAM178B, FNDC7, S100A12, HACL1, CHTF18, SPIDR, ZNF81, CSRNP3, RNASET2, KIF13B, RGMA, CDC42BPG, CMTM8, PP2D1, ACMSD, SACK1H, UBTF, SCARF2, GDF11, CLIC6, LMF1, ITGA7, PAPOLA, LTO1, ZNF423, IRAG2, ADGRD1, NIPA2, SLAIN1, ASH2L, TULP1, DDT, AKT3, HCRTR1, TPTE2, TMEM132C, PKD1, GNB5, NEDD8, TONSL, ROBO2, HDHD5, CDK6, CAMSAP1, CEP43, CCL17, PCF11, SMTN, SARAF, HTR5A, PPP4R2, OXSM, ADCY1, NT5M, PARP1, NHERF2, DHX35, MLST8, TBCEL, PTPN9, CLINT1, ARSL, ESS2, SPTSSA, ZNF75D, NDE1, SPAG17, VTI1B, RFX4, DDX21, KLHL22, HIPK3, LARP6
Column: 41467_2018_3722_MOESM4_ESM.xlsx-SI_Data_2-Symbol
Caption: the marine populations of the narrow-ridged finless porpoise, we used the XP-EHH tests of neutrality**2**  Supplementary Data 2(XLSX 50 kb)

Genes (72): HSPA4L, EIF2S3, TMEM97, DNAJC30, CBFA2T2, KCNK9, GNRHR, CHAF1B, BUD23, GABRA3, SLC46A1, SLC38A12, SLC6A18, TNFAIP1, CEACAM20, CEP112, DOP1B, RAPGEF6, TERT, ATP6V1G1, TRPC4AP, UNC119, LOXHD1, STX1A, ZNF45, SLC22A1, TMEM245, ZNF234, ABHD11, PLK4, DDB1, VWCE, MSH2, ANXA4, KCMF1, ZNF285, CACNA1B, UBA6, A2M, LECT2, LPCAT1, CLPTM1L, MAPRE1, SPESP1, TKFC, TTLL7, TBL2, TRIM37, PNLIP, SLC6A3, SLC13A2, EPHA8, PLD1, CBLB, POLDIP2, SURF6, MFSD8, IFT20, BMPR1A, VMA12, SLC43A1, USO1, MME, CCDC138, ANAPC5, VTN, SEBOX, CRACR2A, MINDY3, MOB3C, THAP4, GCFC2
Column: 41467_2018_3722_MOESM3_ESM.xlsx-SI_Data_1-Symbol
Caption: freshwater and saltwater, and our data suggested that the freshwater Yangtze River population emerged 5000–**1**  Supplementary Data 1(XLSX 59 kb)

Paper: PMC5893588
